Source: Rummagene, which extracts columns of genes from supplementary tables. Genes are given as human symbols even where the study used another organism, and not in the table's order.

Genes (7): PPP2R1A, PTEN, CTNNB1, KRAS, ARID1A, PIK3CA, TP53
Column: v1.xml-Table_1-Unnamed_0

Paper: PMC3915240
